Paper: PMC4846314
Gene lists read by software from the paper's tables and supplementary files (Rummagene). Names were converted to human gene symbols, whatever the organism studied; row order is not kept.

Column: ncomms9699-s2.xls-Sheet1-Unnamed_6
Caption: Supplementary Data 1Supplementary Data 1: 102 highly ranked differentially methylated CpGs in 46 paired tumor and adjacent normal tissues of ccRCC
Genes (60): ARF6 ARHGEF2 B3GALT4 BCL3 CAVIN3 CDKN1B CMTM3 CPQ CRBN DDX60L DENND3 DPP6 EHBP1L1 EIF4E ERLIN2 ETS1 FOXE3 GPR149 HDAC7 HMGB2 IFFO1 KLF6 KRT7 LGALS1 LRRC8D MAZ MLXIPL MTA2 NAGS NINJ2 NRG2 NT5DC2 ODAD1 PARP4 PCDH8 PITX1 PLD1 PLEKHH3 PML RCN3 RFT1 RFTN1 RIN1 S100A11 SEMA4C SLC9B2 SNAPC2 SPAG5 SYNE1 TAGLN2 TBX20 TJP2 TRIM58 TWF2 TWIST1 UBTF VIM ZNF217 ZNF492 ZNF582
